Gene lists read by software from the paper's tables and supplementary files (Rummagene). Names were converted to human gene symbols, whatever the organism studied; row order is not kept.

Genes (10): DHCR7 DYSF GPR146 HDAC5 HLA-C HSPB8 NDRG1 PDE4DIP PLEC SPIRE2
Column: PHY2-9-e14671.nxml--Protein
Caption: In order to determine if the changes in RNA levels (i.e., RNA‐Seq expression) in C**2**  Summary of expression data from RNA‐Seq and quantified immunoblot results shown in Figures 5, 6RNAcytDYSFPDE4DIPNDRG1PLECSPIRE2HSPB8GPR146DHCR7HDAC5

Genes (9): DHCR7 DYSF GPR146 HDAC5 HSPB8 NDRG1 PDE4DIP PLEC SPIRE2
Column: PHY2-9-e14671.nxml--Gene

Paper: PMC7786548
